Paper: PMC7820010
Source: Rummagene, which extracts columns of genes from supplementary tables. Genes are given as human symbols even where the study used another organism, and not in the table's order.

Column: 41598_2020_80376_MOESM1_ESM.xlsx-Table_S2_Mutational_data-Unnamed_7
Caption: Hierro" (PdH) cohort (n = 84) are shown in Table 1 and Supplementary Table **S1**  Supplementary Information
Genes (125): KMT2D KLF2 TFAP4 PIK3CD SMARCA2 TRAF3 PRKCQ TP73 IDH1 STAT6 FAS IRF8 MEF2B H1-2 SMARCA4 CFAP251 CDC50A DSP ETV1 TAGAP NFKBIE MYC FSIP2 KMT2C LRP1B BCL10 IKZF3 EBF1 EZH2 PDZRN3 PIK3C2B DYNC1H1 ABCA3 CD79A H1-4 KRAS DTX1 PIK3C2A KMT2B CD58 UBE2A PCDH7 ATM BTG1 ADGRL2 PTPN1 BTK FAT2 TMSB4X SF3B1 ARID3B NFKBIA CIITA MYD88 CD70 NOTCH1 SETD2 SYK WT1 PAPPA2 GNA13 PRKCB CSF2RB NFKB2 BCL6 TNFAIP3 CELSR2 PAX5 TNFRSF14 SOCS1 FLNC TET2 EPHA7 KIT PLCG2 EP300 BIRC3 PTEN BCL2 PTPRT FOXP2 FMN2 KLHL14 BRAF CARD11 ETS1 BCL7A SGK1 RYR1 H1-5 PIM2 DOCK4 CSMD3 FLNB SULF2 MYO5C PRDM1 ATP10A DDX3X ID3 FOXO1 CCND3 CREBBP ARID1A RYR2 B2M STAT3 EGFR NOTCH2 PIK3CG RELN IGLL5 MTOR MYOM2 SYNE1 TP53 POU2AF1 CD79B FBXO11 NSD2 PIK3R1 PCLO APC POU2F2 PIM1

Column: 41598_2020_80376_MOESM1_ESM.xlsx-Table_S3_Genes_mut_freq-Table_S3_Genes_mutational_frequency_for_A_Whole_cohort_B_relapsed_or_refractory_R_R_and_sensible_S_samples
Caption: Hierro" (PdH) cohort (n = 84) are shown in Table 1 and Supplementary Table **S1**  Supplementary Information
Genes (76): MYD88 FOXO1 NOTCH2 ARID1A SYNE1 EP300 RYR2 H1-2 BCL7A PCLO BTG1 TP53 PDZRN3 RELN TNFAIP3 FAT2 BCL6 PIM1 TAGAP FMN2 KMT2B STAT6 EBF1 PIK3C2A IKZF3 FLNC CDC50A NFKBIE RYR1 DOCK4 CARD11 ETS1 BTK IGLL5 MYC DDX3X PRKCB EPHA7 STAT3 ATM MYOM2 PRDM1 TET2 APC BCL2 TNFRSF14 SOCS1 GNA13 TMSB4X CELSR2 NOTCH1 H1-4 KMT2D POU2F2 IRF8 PCDH7 B2M MEF2B UBE2A CD79B CD58 SGK1 CREBBP BCL10 DTX1 FSIP2 CSMD3 EZH2 CD70 PIK3R1 MYO5C DYNC1H1 LRP1B KLF2 KMT2C FAS

Column: 41598_2020_80376_MOESM1_ESM.xlsx-Table_S4_Pathways_gene_sets-Unnamed_2
Caption: Hierro" (PdH) cohort (n = 84) are shown in Table 1 and Supplementary Table **S1**  Supplementary Information
Genes (8): STAT6 POU2AF1 POU2F2 IRF8 BCL6 CREBBP ID3 MEF2B

Column: 41598_2020_80376_MOESM1_ESM.xlsx-Table_S4_Pathways_gene_sets-Unnamed_3
Caption: Hierro" (PdH) cohort (n = 84) are shown in Table 1 and Supplementary Table **S1**  Supplementary Information
Genes (7): PRDM1 BCL6 TP53 STAT3 PTEN BCL2 MYC

Column: 41598_2020_80376_MOESM1_ESM.xlsx-Table_S4_Pathways_gene_sets-Unnamed_4
Caption: Hierro" (PdH) cohort (n = 84) are shown in Table 1 and Supplementary Table **S1**  Supplementary Information
Genes (10): CD79A CD79B CD22 CARD11 BCL10 NFKBIA SYK BTK PIK3R1 PLCG2

Column: 41598_2020_80376_MOESM1_ESM.xlsx-Table_S4_Pathways_gene_sets-Unnamed_5
Caption: Hierro" (PdH) cohort (n = 84) are shown in Table 1 and Supplementary Table **S1**  Supplementary Information
Genes (12): TNFAIP3 CARD11 BCL10 PRKCB BTK SYK MYD88 NFKBIE IRF8 NFKBIA PLCG2 SGK1

Column: 41598_2020_80376_MOESM1_ESM.xlsx-Table_S4_Pathways_gene_sets-Unnamed_6
Caption: Hierro" (PdH) cohort (n = 84) are shown in Table 1 and Supplementary Table **S1**  Supplementary Information
Genes (9): PIM1 NFKBIA CARD11 TRAF3 NFKB2 TNFAIP3 SMARCA2 BIRC3 MYD88

Column: 41598_2020_80376_MOESM1_ESM.xlsx-Table_S4_Pathways_gene_sets-Unnamed_7
Caption: Hierro" (PdH) cohort (n = 84) are shown in Table 1 and Supplementary Table **S1**  Supplementary Information
Genes (5): FAS TP53 PIM1 MYC BCL2

Column: 41598_2020_80376_MOESM1_ESM.xlsx-Table_S4_Pathways_gene_sets-Unnamed_8
Caption: Hierro" (PdH) cohort (n = 84) are shown in Table 1 and Supplementary Table **S1**  Supplementary Information
Genes (6): TRAF3 BRAF KRAS EGFR MYC TNFAIP3

Column: 41598_2020_80376_MOESM1_ESM.xlsx-Table_S4_Pathways_gene_sets-Unnamed_10
Caption: Hierro" (PdH) cohort (n = 84) are shown in Table 1 and Supplementary Table **S1**  Supplementary Information
Genes (9): FOXO1 PIK3R1 PIK3CG PTEN KRAS CD79A GNA13 MTOR CD79B

Column: 41598_2020_80376_MOESM1_ESM.xlsx-Table_S4_Pathways_gene_sets-Unnamed_12
Caption: Hierro" (PdH) cohort (n = 84) are shown in Table 1 and Supplementary Table **S1**  Supplementary Information
Genes (8): KMT2D EP300 H1-2 CREBBP ARID1A H1-4 MEF2B EZH2

Column: 41598_2020_80376_MOESM1_ESM.xlsx-Table_S4_Pathways_gene_sets-Unnamed_13
Caption: Hierro" (PdH) cohort (n = 84) are shown in Table 1 and Supplementary Table **S1**  Supplementary Information
Genes (5): CD58 TNFRSF14 B2M CIITA CD70

Column: 41598_2020_80376_MOESM1_ESM.xlsx-Table_S7_SureSelect_panel-Table_S7_Lists_of_common_gene_set_included_in_the_SureSelect_custom_panels
Caption: Hierro" (PdH) cohort (n = 84) are shown in Table 1 and Supplementary Table **S1**  Supplementary Information
Genes (124): IGLL5 CFAP251 NOTCH1 LRP1B PCDH7 CSF2RB IDH1 CSMD3 KMT2C POU2F2 ETV1 ABCA3 SULF2 RYR1 NFKB2 CD79A ATP10A SYNE1 MYO5C CD79B ARID1A CD22 TET2 TP73 PIK3R1 PIK3C2B FLNC TAGAP ETS1 FSIP2 H1-2 CCND3 PTPRT TNFAIP3 FAT2 PTPN1 TMSB4X PIK3CD EGFR ARID3B DDX3X BCL7A IRF8 NFKBIA ATM TFAP4 CD58 BCL2 KMT2B RELN DOCK4 FBXO11 STAT3 KIT IKZF3 NSD2 DSP BCL6 BIRC3 UBE2A PDZRN3 MEF2B BCL10 H1-4 PRKCB FMN2 FOXP2 GNA13 BTG1 APC DYNC1H1 PAX5 PIM1 CDC50A PRKCQ EPHA7 PCLO CARD11 KMT2D TRAF3 STAT6 NOTCH2 BTK EBF1 NFKBIE RYR2 CREBBP KLF2 CIITA ID3 PLCG2 MYD88 EP300 BRAF PRDM1 PAPPA2 SF3B1 SETD2 POU2AF1 SYK KRAS PIK3CG TNFRSF14 B2M CD70 FOXO1 SOCS1 WT1 TP53 MYC DTX1 PTEN SMARCA2 SMARCA4 FAS ADGRL2 PIK3C2A SGK1 KLHL14 EZH2 MYOM2 PIM2 CELSR2 MTOR

Column: 41598_2020_80376_MOESM1_ESM.xlsx-Table_S9_Genetic_classificati-Unnamed_2
Caption: Hierro" (PdH) cohort (n = 84) are shown in Table 1 and Supplementary Table **S1**  Supplementary Information
Genes (25): BTG1 CD79B SGK1 TNFRSF14 EP300 TNFAIP3 MYD88 UBE2A PIM1 CREBBP CCND3 CD70 SOCS1 NOTCH1 TET2 STAT3 PIM2 CD58 DTX1 KMT2D PRDM1 IRF8 NOTCH2 EZH2 BCL10
